Paper: PMC9694636
Source: Rummagene, which extracts columns of genes from supplementary tables. Genes are given as human symbols even where the study used another organism, and not in the table's order.

Column: jpm-12-01826.nxml--Overlapped_Gene
Caption: (for details, see [22]). The resulting PGS has 115 SNPs and AUC = 0.64 (**Table 1**)  SNPs and Weights in the Polygenic Risk Score Model 1NPR3HIVEP3CSMD1FMR1RGL3RAD51BOSBPL6SHANK2TOP2ALINC00609; PTCSC3JPH2CACNA2D1AP000330.8RP11-344P13.4SPON2
Genes (12): FMR1, SHANK2, SPON2, CSMD1, TOP2A, RGL3, JPH2, OSBPL6, NPR3, CACNA2D1, RAD51B, HIVEP3
